Paper: PMC12582758
Gene lists read by software from the paper's tables and supplementary files (Rummagene). Names were converted to human gene symbols, whatever the organism studied; row order is not kept.

Column: medi-104-e45647-s001.xlsx-Sheet1-Unnamed_3
Genes (1056): DHH, CD48, AASDHPPT, NNAT, PSG3, RHOB, IGLON5, SEPSECS, NQO1, CAV2, CCDC134, NEFL, UGT1A8, RIPK2, SURF1, CXCL16, COL18A1, COMT, WFDC5, EPYC, OXSM, EPO, CX3CL1, BTC, PCSK9, PTGR1, APOA1, DEFB135, NLGN2, NDUFS4, PEX14, STAT6, GNAI3, C2, MAPK3, GZMB, IDI2, ASPRV1, PGP, MTHFD1, ST3GAL1, PLXNB2, CFL1, C8G, GCA, PEAR1, C3orf18, UBE2G2, GHR, DLK2, QRFP, GSS, MICB, CEACAM4, DAP, AMY2B, HEXB, PKN1, EBI3, CNTN4, JAG1, ZWILCH, RSPO3, ACLY, NPTN, BIRC7, MVK, PAK3, POMK, F9, OLFM2, PTPN9, KIRREL2, F7, CCL1, BACH1, GSTO1, MPZ, PLEK, A1BG, FIBCD1, NPPB, BOC, INPP5B, BMP6, IGFBP3, SFTPB, RAB17, ITGB6, TBCE, SLC3A2, NCR2, LPO, MDGA2, GLCE, TARBP2, CALB1, GXYLT1, BST1, CGREF1, RPL12, LCN1, UNC5B, OTUD5, ARTN, PSMB5, RAP1GDS1, CSDC2, NSDHL, SLAMF1, TFF3, CASS4, SYTL4, UGP2, SERPINA4, FOLH1, IL1RN, SLITRK5, SYTL1, HS3ST3A1, SCARB2, FAM163B, SELE, AGRN, CFB, PSMD5, TOMM20L, CROT, AKR7A2, PRSS57, SELPLG, UTS2R, ZNF275, MGP, GABARAPL2, PLTP, HAAO, HNRNPAB, GEM, SDF2, KCTD5, ATRN, C6orf89, PNPLA2, NPNT, IGF2, COA3, KRT20, CLEC10A, FOXM1, CD200, TRABD, MFGE8, DGCR2, TAF10, SNUPN, PCDHA4, KYNU, KPNA6, RSPO4, PIK3CG, EHMT2, COL3A1, PRKCA, MMRN2, SPOP, WDR5, ACE, ARHGAP30, CBLN4, C1orf198, DCTN6, SEMA3G, PTPN13, HSP90B1, PSAT1, PI15, SOST, SYT9, ATF6, TSNARE1, DKK1, LBP, CLN5, ALDH6A1, ICAM1, LOXL3, CD74, UBB, ANKRD27, NPTXR, KRT17, DPT, GPC6, TCN1, CSNK2A1, CACYBP, PLA2G2A, IL23R, UNC5D, TBX5, CCM2, C14orf93, KIR2DL1, SULF2, KAZALD1, GUSB, RPS6KA3, RGS8, TIMP3, SPON1, SPON2, MRC2, TEC, IMPA2, THSD1, AKR7A3, NR1D1, FLRT1, MANEA, JMJD6, SPINK6, BCL2L1, TBPL1, TYMS, MIMS1, GSTT2B, PRKCSH, UBE2D1, F3, STATH, LNX1, NUDC, DUSP4, AKR1C4, NCAN, ASL, SNX17, XCL1, KRT1, CNTN5, DSG3, TPST1, FLRT2, WNT5A, GBP6, TP53I11, ANXA10, PLXNB3, RBM3, CEBPB, FAM151A, IL36A, CELA2A, AMY2A, NXPH1, SEMG2, ATF6B, PHPT1, PHGDH, EIF4EBP3, PYY, ACHE, GSTM4, GUCA2B, B4GALT6, ANGPTL3, PRNP, OLFML3, TNFSF11, SMTN, RCAN1, BCCIP, PDE6D, IL11RA, PLAT, ARL3, KLK8, PPARGC1A, GSTA4, AKR1B1, MAP1LC3B, APOC1, PSG4, PDCD5, APOBEC3G, OLFML1, MATN2, PCDHB10, TIRAP, LAMTOR3, GNRH2, CNTN1, BPIFA2, FOLR2, RLBP1, SPHK1, METAP2, VCAM1, CDYL2, ARF1, PDK2, BPTF, PROC, GOSR1, VPS28, TRADD, TRIM3, KISS1, CDH6, FEV, EPHA5, NEURL4, AIF1L, ETNK1, PDGFA, SMS, SORCS1, SEMA3B, POFUT1, HAVCR1, IFNA10, PA2G4, PCDHGA10, GPHA2, TCEAL8, TRAPPC3, MB, TREML1, RPS10, SERPINA7, SOCS3, TXNL4B, QDPR, GREM2, CRISPLD2, CBX5, ERBB3, KCNN1, MRPL52, FTL, CTSV, SIAE, RPS5, ALDOC, FAF2, MAPRE1, PDGFRA, PDE4D, ROR1, ATP13A1, ITPKA, CD8B, HMGB1, LHB, GUK1, GDF5, CXCL13, TGM3, NCAM2, WFIKKN2, ANKRD1, PLCG1, SERPINB8, PPP2R5A, ADAMTS13, CA4, COL6A2, PI3, LTA, CD96, GPN1, SPINT1, MDM4, WFDC1, GDF10, TMPRSS11B, EIF1AY, ANXA11, ECEL1, DHX58, ST8SIA6, EHBP1, CCL15, PPIG, MFAP2, BMP8B, TIMD4, TLR5, GRHPR, SH3GLB2, VAV3, IGFALS, SCO1, CRYGD, SLC30A3, ZNF10, TPST2, IDUA, C1QC, IGF1R, SCARA3, LDHA, NMT1, CADM2, GOT1, SLC26A11, STMN3, LYG2, NPLOC4, KIAA0040, PCDHA7, BCAN, SMAP1, PPID, JUN, CASK, SGTB, STOML1, VSTM4, PIP, ALAD, PALM, AGR2, LCAT, JARID2, PTHLH, REG3G, LRRC24, NUDT2, INSR, CHGB, MFAP4, DSG2, C1orf226, RAMP3, SH3GL2, ACY1, PTH1R, FABP3, SRP14, CHST9, ARF4, UBLCP1, CRABP1, EIF3G, SPAG11B, B3GAT3, ECM1, ELAVL1, COL28A1, TNFAIP8, ALDH2, CHRDL1, DTD1, C1QL4, CCL28, TENM2, ALDH5A1, TNFRSF9, WNT10A, SUFU, LGMN, GP6, ADAM22, RAD23B, TMEM59L, HMGB3, CSRP2, RNF43, SULT2A1, IGSF9B, HSD17B8, IMPA1, S100P, SPHK2, TMPRSS15, NANP, PDIA4, LILRA6, BMPR1B, BOLA1, EEF2K, NACA, CCL3L1, C1QTNF3, NFKBIB, BCL2L10, KDSR, TALDO1, ASIP, PGLYRP3, SMURF1, RNASE4, MNX1, TNXB, KLK9, TAPBP, RMI1, SFRP4, TNMD, MEMO1, HABP4, ABO, RNF149, ASAH1, VDR, CCL2, ENTPD5, UBE3A, COMMD1, TSR3, CLIC1, CBLN1, AMIGO1, LYVE1, GRAP2, LRRTM4, DNAJC17, CRHBP, CREB3L4, SRP19, SCN2B, ADH6, CFHR5, EIF1B, NTF3, MAN2B2, RXFP1, BMP1, APOA5, CTHRC1, MAPK8, MTRF1L, MMP12, SMIM9, RNF128, CTSG, PSG11, RHOD, DKK2, PTGES3, PNLIPRP1, SIRPG, TBX22, GBP2, CDC42BPB, CTSD, SDSL, ITM2A, HIBCH, PAK4, HK3, FCGR3A, PLVAP, ADAMTSL1, PDGFRL, USH1C, LAMA4, TMPRSS6, USP25, GPCPD1, DOT1L, SNN, CST6, HCAR2, LIN7A, TFF1, KIR2DL3, MMP19, PCSK1N, SHBG, ASB9, CLSTN1, ANGPTL7, TMEM70, BRICD5, PGM2, SCG5, DEFB128, SYNCRIP, SERPINB4, NUDT12, VWF, DKK3, NXT1, ALPI, CBFB, TES, CCT7, LMOD1, LRFN1, EFNB2, FABP4, POSTN, STX8, PTPRD, SKP1, SHC4, H6PD, DEAF1, CST1, IFNGR1, HERC4, EPHB6, GPX7, ARID1A, THBS4, GPR26, IL15, MINPP1, WFDC2, IQCF3, THOC1, STAT3, MAPK9, LZIC, FTCD, GRB10, SORD, SYT11, PGLYRP1, ENO2, HMBS, DPEP2, CANT1, CPLX1, SPSB1, MBL2, PQBP1, FTMT, PAM, UCK2, C1RL, PRSS35, BPI, PCSK1, CXCL10, CASP3, DTX1, CD93, BCHE, LGALS2, RRM2B, FRS2, HS6ST3, PDK1, SPDEF, DOCK9, DNAJC30, UBE2C, SLC35G2, CA8, MAN1C1, GALNT13, EMC8, CINP, ECH1, PIAS4, FCRL3, MOCS3, NET1, LRRC74A, DYNLRB1, CCL7, ADH5, LIFR, REG3A, NCF2, RCN1, SNX7, UBASH3B, ANGPT1, NTRK1, AXL, IL6ST, SERPINB1, MYCBP, DNAJB1, SERPINA11, CELA3B, DUSP28, NDST1, PSAPL1, KCNIP4, EIF5, KRT5, DRGX, USP15, CNRIP1, NOTCH1, ANAPC10, DDIT4, ZHX3, SH3BGRL, CSNK1G2, ADAM29, PLOD2, ADGRF5, PTX3, OBP2B, DDAH1, APLP2, SDF2L1, NRP1, CDHR3, ISOC1, FEN1, IL22RA2, XDH, RELT, CAPG, GSTM3, PLEKHA7, OPCML, MAX, SHMT1, ITGAL, PDZD7, VASN, VOPP1, OLR1, UBE2A, ZNF41, IGFL3, SIGLEC6, TP53I3, FGF17, LRRTM2, S100A13, PGM1, A4GALT, DCAF5, HAPLN1, DEFB132, PPARA, NCR3, PTPN4, VPS4B, PRR27, ERAP1, SCGB3A1, SECTM1, CA10, BET1L, IGSF3, IDI1, SIGIRR, IL17RA, CYTH2, ECI2, UNC5C, PTGES2, MMP9, SERF1A, IDO1, NAT1, GSR, EBAG9, TMEFF1, PRSS27, BGLAP, RNASE10, ARL11, UROD, SNRPD3, ENPEP, COX4I2, VAMP2, ARHGEF25, POFUT3, AMBP, FGL2, RPS7, CD72, A1CF, CILP2, CRISP2, SERPINA1, FER, CD8A, CEACAM20, ENPP5, LRFN5, KIRREL3, PGAM1, FGF20, CSNK2A2, NID1, KIR3DL3, HS6ST1, KLKB1, AMIGO2, PNPO, APLP1, AGT, CFHR1, SELP, SAR1A, RPS6KA1, GNRH1, COL9A1, FAM3D, FBLN1, ITPRIPL1, AIF1, SCUBE1, CNPY3, MTHFSD, HAPLN4, FCN2, PPP3R1, LRRC4B, CD7, DLL4, CCL17, NAAA, IL5RA, FKBP14, HBEGF, KLK12, RAB31, FSTL5, PAPSS1, DNAI1, PGRMC1, ROS1, PLSCR3, SLITRK3, GPC1, CPA4, KLK10, CHAD, CFHR2, PAXIP1, CA6, CRYZ, HSCB, RETN, CA7, EDF1, RAB39B, CPXM1, ZNF566, IGDCC4, CA11, DTX3L, GLRX2, HNF4A, ADK, ARHGEF1, SPRN, SDC3, PAPLN, TPPP2, HBB, FBL, STK16, ICAM2, PSG5, B2M, IL26, DBI, CHMP2B, LTB4R, COL2A1, ACP6, ASPH, GREM1, LGALS1, CDKN2D, RAB5C, UCHL1, ART4, CCDC126, COL15A1, NEFH, NPW, LMNB1, PMEL, GLYAT, CDON, SH3GLB1, MAP1LC3A, CNN1, BARD1, RFESD, IL37, TNFRSF13C, CPT1B, CD177, PSG6, ADAM15, ZPBP, UGDH, ITIH1, SSU72, CD27, SULT1C2, HMGN1, B3GALT2, BNIP3, FUT9, ANGPT2, NEO1, DUS2, IL9, YIPF6, SERPINE1, CAT, TPRKB, FUT8, POTEG, EEA1, PPBP, IFNG, NGFR, PDILT, PPP3R2, KIAA0319L, MAP4K1, SAT2, ARHGEF2, PITPNB, SWAP70, HEPACAM2, PELO, PDZD11, HMGCS2, FCGR2B, GCNT4, PCDHAC1, FUT3, IFIT3, NAGPA, CD300E, MRPL33, APRT, PRDX4, LILRB4, BTN3A3, SEMA7A, ADAM10, CHRDL2, NGRN, PCK1, ZNF276, PLA2G2C, ASCC1, TPMT, GPI, SEMA4A, ZNF175, PKDCC, TBC1D5, FCGR3B, LTBP4, SH3GL3, NUDT9, ADGRE2, SLC14A2, RHOC, DCUN1D1, L1CAM, NT5E, SIRPA, GZMA, UNC45A, LTBR, TLL1, PARP16, NUDCD3, RPA2, TCL1A, SH3BGRL2, NOTUM, FAP, TLR2, LGALS9, ANTXR2, TRDMT1, APOA4, NTS, CRLF1, PRCP, KLK14, ATXN3, PNLIPRP2, LACRT, C7, BMP7, FGFR1, VBP1, TGFBR3, PELI2, MBD1, ATP1B1, CDKN2B, MRPL21, TSSC4, TAX1BP3, ARHGAP5, AKAP7, TNFRSF21, MMP7, AP2A2, LDOC1, MIOX, EDA, CHKB, COX7A1, CD164L2, KLK11, MCM6, RBBP9, VTN, ST6GALNAC2, TPD52L1, CD81, METTL24, UBE2M, LCN10, MPZL2, KLB, ENTPD3, FETUB, ADAMDEC1, PCSK7, DNASE1L2, MICA, TMCC3, CAMK2D, PKP2, AGAP3, RTP4, SLIT1, GM2A, FKBP7, SCUBE3, UBXN2B, CSF1R, EDAR, PLA2G10, PCYOX1, GRIA4, CYGB, VAT1, BGN, RECQL, THSD7A, SPINK9, AGFG1, APP, CD79B, CSPG4, TCL1B

Column: medi-104-e45647-s001.xlsx-Sheet3-Unnamed_3; medi-104-e45647-s001.xlsx-Sheet8-Unnamed_8
Genes (11): HMBS, ATF6, CXCL16, USP25, C2, HS3ST3A1, PRSS57, MAPK3, AIF1, DNASE1L2, TNFAIP8

Column: medi-104-e45647-s001.xlsx-Sheet4-Unnamed_1
Genes (9): CXCL16, ATF6, TNFAIP8, C2, PRSS57, HMBS, USP25, MAPK3, HS3ST3A1
